Paper: PMC12876461
Gene lists read by software from the paper's tables and supplementary files (Rummagene). Names were converted to human gene symbols, whatever the organism studied; row order is not kept.

Column: 11912_2026_Article_1742.nxml-Table_2-Gene
Genes (8): RAB33B VCP RABAC1 PSME1 TMEM45A SORT1 SLC38A9 CLTA
